Paper: PMC9391247
Source: Rummagene, which extracts columns of genes from supplementary tables. Genes are given as human symbols even where the study used another organism, and not in the table's order.

Column: 18_2022_4511_MOESM2_ESM.xlsx-IP_APPL1-Gene_Symbol
Caption: Supplementary file2 (XLSX 205 KB)
Genes (619): FERRY3 TUBB6 DDX17 KIF13B OGDH MFF GRN CAST COL12A1 SPG11 RPS10 MAP4 MIF4GD GNG5 KRT6A SPTBN1 OAS1 LAMP1 CALD1 YWHAZ PCYT1A ENO1 WDR1 HSP90AA1 COL22A1 CCT3 ALPL CLCN2 TBC1D21 COL5A3 CIMIP2B MMP17 LDHA DMD TMEM178B ATP5MF RPS9 GNB4 JAKMIP3 GNG12 RAB35 RPL7A CKAP4 RPL30 TUBB4B HSP90B1 RRAS2 LGALS8 GNB2 TICRR SDK1 EBF1 PPP1R12A LRP1 ALPG OASL MAP9 STOM ATP5F1A PMS1 HBD ACTC1 KRT9 RPS15 TTN PRKAR2B ANPEP ARPC1A COL6A2 ISLR MTCH2 RPS19 TAF1L COPA TGM2 OLFM2 HADHA RPL4 TRERF1 GNAI3 EEF1A1 AIFM3 ST18 EPM2AIP1 DNAAF3 MED12 BAX PAFAH1B3 RPS29 HSD17B4 RNH1 CD44 GLYATL3 FNBP1L CCT2 PYCR1 HOXD8 CNN3 P4HA1 PHYHIPL TLN1 YBX1 BAG2 RPS16 HNRNPK SPAG9 HECTD4 MPRIP PRKRA RAB2B HSD17B12 ATP1B4 PHKG1 RPL19 RTN4RL2 RPS3A NPM1 SSR4 LMO7 KRT39 AKAP4 AP3M1 DARS1 RPL12 MYADM PLXNA2 PCSK1 RPL18 RGS2 AHNAK2 RPL23A MYOF CAPN2 RIMBP3 AMOTL2 XRCC5 CAPN7 AR CTNNB1 F5 CAMTA1 WDR93 TOP1 HOMER3 COL6A3 PLS3 RPS7 INF2 FLNB SPECC1L ATP5F1C PPM1G RPL35A GNA14 RALB REXO1 EEF2 HAUS6 RPS14 SLC2A4RG PPP1R18 ATP1A2 CAPZB SEMA7A CACNA2D1 HNRNPU VCP ACADVL MYLK UNC80 CAV1 SYNCRIP PDLIM5 FAM114A1 ATP6V0D1 HLA-DRB5 TRIP11 SRP54 VMP1 RPL37A HPS1 TPM4 RPL27A NSUN7 TTC3 SAMD9L RPL31 RPL13 PTPN13 HS1BP3 NEK11 NOL8 ARF3 PLEC SYNPO2 ARHGEF17 TEX13B EHD1 GLIPR2 STK31 IGF2BP2 GPC6 C12orf75 NT5E RPL9 PRAME LIMA1 IQGAP1 SRP68 THBS1 ACSS2 STAT2 CORO2B TUBB ASXL1 HNRNPUL1 NPEPPS CWC25 ENOX2 FHL2 TRIM4 FARP1 CD300A GNB1 CANX IFI16 RALA CALR ZNF329 TFE3 PPP1CA DYNC1H1 CORO1C FREM2 FAM120A CDH13 MACF1 HLA-C CPA3 STAMBPL1 NRP1 VAT1 TUBA1C CKAP5 TNC VDAC1 HSPA9 TPM2 MAST2 AP3D1 RPS4X CAPZA1 SUN1 RPL15 AFF4 RFTN1 CSNK2A1 LAMTOR1 FLOT1 ACTB DLST RPS8 PLIN3 RPN2 FLOT2 RPL10A EPRS1 AEN YES1 HNRNPD PHGDH CTSB MYBBP1A TAS2R46 ATP2A2 PDE8A HAGH RAB7A CUX2 MYL9 KATNA1 UBTF COL1A1 MYO1D ACTN1 SPTBN5 DNAH10 ZNF852 TMOD3 DZIP1 DCUN1D3 LRP11 RPS6 EFR3A FLG HSPB1 UBXN7 GRM1 PHF8 SYCP1 RPS18 RSPH4A TMEM43 RPS24 CD163L1 RPL35 EPN2 PRKDC EIF5B HNRNPA1 RPS27A YWHAQ GLG1 TCIRG1 HNRNPA3 RPL18A UBR4 HSP90AB1 CLGN PTPRM SFTPA2 RPS25 TPI1 SLC3A2 MYO1B CTSD CD59 GABRG3 DES CAPNS1 ENDOD1 GAB1 SPATA31H1 BMS1 GABRA1 CEP55 VTN ARGLU1 DMGDH ATP5F1B MYH9 OFD1 BCL2L13 PURB CDC42 SNAP23 CCDC124 ACTN4 POTEJ PARVA KRT14 TMOD2 THY1 NEXN QSER1 HSPA8 KIDINS220 CASP14 NEDD4L MYH1 SLC39A7 MME EMC7 CTNNA1 ATP6V1H RPL32 IGLL5 EDIL3 MYO1C FRMD7 DENND4C PCBP1 ALDH1L1 MCU PSMC6 KRT1 ANXA5 RP2 PALM3 GJC2 PAWR ANXA2 LAMA3 MKLN1 MRPL36 RPL28 VAPB H2BC21 BLTP1 GATM TPD52L2 SEPTIN9 EHD2 GJA1 HIGD1B RPL6 GNAQ SERPINH1 CRYAB CYBRD1 SERPINE2 LRTM3 RBM19 ARID4A VN1R4 SERBP1 MVP RPS3 DYNC1LI2 ODF2L ZNF263 SACS KAT2A DAAM2 EFHD2 VIM UGDH PHB2 OR1N2 RPL13A GNAS TUBA1A TMEM165 HDLBP TAB2 TCP1 NNMT RAD50 MYL6 PDIA6 PFKP MRC2 PTBP1 DST GNAI2 OBSCN CLASP1 PLOD2 COPB1 MYH10 TOP2B MUC19 CNN1 ANO8 SRP72 RPL3 OSTC TAGLN RPL14 XRCC6 PKM DMRT1 POLRMT CLCN3 FAM193A RPL29 SAR1A MLPH HSPD1 RRAS SHQ1 CD109 SFXN3 OR5AU1 LRRC59 SNRNP27 RALGPS1 RPL24 RPS20 ADAMTS8 DNAI2 RPS15A KRT10 GOLGB1 SPATS2L INAVA RHOA COL4A6 H2AC20 RAI14 AGAP1 RPL17 CEP104 RPL8 CYB5R3 PDLIM7 ALDOA RAB3IP GLS EIF2S2 GNL3 RPS2 PFKM COL1A2 DNAJC13 GPC1 EIF2S1 RPL22 FKBP10 MTO1 PRNP LIMD1 POC5 C1QTNF6 RAB8A RPLP2 RPL27 SVIL RPL26 GFPT1 DBN1 TMEM176B TJP1 RPS13 RAC3 CFL1 TEKT4 SACK1D SEC22B TBKBP1 HADHB TGFB1I1 SCN2B RPL7 RRAD SYDE2 P4HB H1-4 ITGB1 RXRB RPS23 SH3PXD2A NUCLEOLIN RPS6KA5 TPM3 AXIN2 MICAL3 RPLP0 PPA2 SNX25 FLNA POTEE MARCKSL1 ACACA C8orf82 TAPT1 RGS21 CLTC TWF1 GSN DUOX2 SULT1C4 CDC42BPB COX6B1 HNRNPM ZSCAN18 UACA TMED10 PCBP2 DECR1 APMAP TFRC SRP14 KRT2 RAB23 SPTAN1 HSPA5 GAPDH CYS1 CLINT1 REEP5 STIM1 RTN4 RPS11 TUFM KCTD18 CFTR CDC20B USH1C MPI POU5F1 MARCKS AP2A1 RAB5C CMA1 SNX18 KCND2 FUBP3 PUM2 MAP1A SEC31A HTRA1 COL11A1 DRG1 TPM1 ABCF1 AP3S1 RPL10 ARMH4 PFKL PA2G4 NEGR1 AHNAK MOGS HIRA RPL11 CPT1A FAM135A KRABD3 CAPZA2 BASP1 TTF1 RPN1 RPL36 MAP1B ATL1 LMNA IARS1 RAP1B

Column: 18_2022_4511_MOESM2_ESM.xlsx-IP_IgG-Gene_Symbol
Caption: Supplementary file2 (XLSX 205 KB)
Genes (88): RPL7A RPL7 RPS10 NT5E HSPB1 DCD CDH13 FLNA MUC5B TPM2 TUBB4B RPN2 PRKDC GAPDH TUBA1A CCT5 MYH9 MBL2 PDIA3 GNB1 MYO1C HBB RPL19 TKT CAV1 TAGLN RPL12 HNRNPH1 HNRNPR KRT10 P4HB ANPEP LMO7 KRT7 TUBA1C HSP90AA1 RAN HSP90B1 RPS8 TPM1 RPS9 RPS7 MYH10 DDX1 KRT1 LIMA1 FASN RPS14 MYL9 CALD1 ACTN1 PKM ACTB ACTG2 HSPA8 ANXA5 HNRNPA2B1 RPS25 TUBB RPL14 YWHAZ TPM4 RPL13 HEYL SERPINH1 MYL6 ALB RPL3 HNRNPA1L2 XRCC5 BASP1 ENO1 GNAI2 TPI1 RPS4X ADH1B RPL18A KRT8 HNRNPK CANX NUCLEOLIN CKAP5 KRT9 HNRNPU VIM ATP5F1A RPL18 EEF1A1
